Source: Rummagene, which extracts columns of genes from supplementary tables. Genes are given as human symbols even where the study used another organism, and not in the table's order.

Genes (10): CARTPT, LVRN, MARVELD2, ARL14EPL, AP3S1, TMED7, CDO1, MCCC2, ATG12, KCNN2
Column: pgen.1010719.s003.xlsx-gene_enrichment-gene_name

Paper: PMC10954189
